Paper: PMC5755721
Source: Rummagene, which extracts columns of genes from supplementary tables. Genes are given as human symbols even where the study used another organism, and not in the table's order.

Column: ganc-08-752-s001.xlsx-Table_2_MNA4_panel-Unnamed_1
Caption: target genes MCT, NCL, and NOP2. RT-qPCR analysis was performed with gene specific primers (**Table S1**)
Genes (436): RLIG1, PSD, LIPE, RANBP1, MRPL14, SF3B3, TMEM64, SLX9, GEMIN6, TFR2, SETD1A, PRR22, RSPH4A, ANKRD34A, E2F2, MRPL35, TOP1MT, FYCO1, HSPBP1, PNPT1, UMPS, TTF2, RAB29, TAF4B, FAM216A, WDR89, SLC5A6, TYSND1, DHRS13, TFRC, MRPS25, TMEM53, SEH1L, POLR3E, COQ2, CCT4, UBE3D, CCDC28B, XYLB, TGFB3, PNMA8A, ADAT2, INTS13, PUS1, CARNMT1, SLC29A1, MRPL3, NDC1, ZNF692, PINX1, NTHL1, FBXO41, SIPA1, EML4, ABCE1, PRELID3A, SLC25A15, RPP40, TMEM177, FUOM, SLC25A33, ABHD11, FASTKD2, SCARB1, MLF1, DNLZ, NOLC1, METAP1D, FAM13A, ING5, STOML2, DNM3, AARS2, GALT, GARNL3, CHCHD6, SIGMAR1, SYNGR3, TELO2, ATIC, RFT1, SCML1, ZNF239, GNL3, MRPL24, LZTS3, DDX21, GPR157, TARBP1, METTL1, TSEN54, AKAP1, RRP7A, PPP2R2A, AAMP, ZNF511, CDCA7, TOMM40, POLD1, PFKM, RFX5, NDUFAF6, RPF2, CDKL1, RBM28, RNF138, TMEM39B, CMBL, RAC3, MCAT, LYAR, TRIM14, ATR, RCCD1, PNPO, NDRG2, ZC3H8, TSEN2, PAICS, ZBTB24, RHOB, RPIA, MRM3, PUM3, ADAM15, HYAL3, C1QBP, IPO4, MYRF, NFKBIB, MTHFD1, BYSL, ANAPC7, DCAF13, TSR1, UQCC4, ESF1, DNAJC11, KREMEN1, CD320, DNTTIP2, DEAF1, CREB5, MPI, UQCC2, STEAP3, RNF157, RBM38, PFAS, UTP4, FOXE3, TCERG1, GPHN, DUS2, QTRT1, ADCY1, DDX55, PRTG, MDN1, ACOX2, LHPP, TMEM201, WDR36, SERBP1, LDHB, CATSPER2, THEMIS2, DCAF17, ZNF691, DAGLA, ALKBH2, BCL9, CMTM7, EARS2, MT1A, CCDC86, SFXN4, IL36R, LRRC8E, PNO1, GCDH, PEX5, PLD6, TTI1, KIF5A, ATP5MC1, RPL7L1, NIFK, NOC4L, BID, SLC19A1, TRMT1, UBQLN4, COA7, UNG, NOC3L, MLH3, MRTO4, EBPL, CCDC106, TRMT5, BOP1, UBXN8, RIOK1, KCNJ14, PROCR, NAT10, TIMM50, PPAT, RPL17, FERMT1, NIPAL1, DHODH, NDUFAF8, PRPF19, RRP1, ANO7, ANKRD16, GFM1, NOP16, RCL1, ADISSP, PYGL, HSD11B1L, ASPNAT, SORD, TOMM22, DNAJC18, SMPD2, THTPA, EXOSC2, NDUFAF4, RASSF5, NFIA, AGPAT5, TCOF1, LANCL2, GRPEL1, TXLNG, EPM2A, DOHH, NOC2L, MRPL19, TONSL, FIGNL1, KPTN, GINS3, RSL1D1, APRT, ILF3, GRWD1, PSTK, TMA16, GDF11, WDR43, ALDH1B1, SELENOI, SLC25A22, FARSB, CLUH, HOOK2, KLHL8, TIMCC, RPP25, PDCD2L, DFFA, CLNS1A, PPIL1, SGPP2, ISCA1, MCM3, TAF6L, POLD2, KHSRP, PUS7, MAPKAPK3, SARS2, NAA25, PC, PPA1, GEMIN5, KIAA1671, NINJ1, NAF1, ZNF202, MIX23, MCCC2, WDR3, ASGR1, SPR, UBIAD1, ANGEL1, POMGNT1, RRP15, OXLD1, NUP35, MTA1, BRSK1, SLC35F2, MMAB, IFRD2, ADAT3, B4GALT3, TMCO6, URB2, ITPRIPL1, MRPS2, FAM53C, C9orf40, UBE2G2, SMARCD2, SLC2A12, PRR7, EME2, KRI1, RASL10B, YDJC, DIS3L, NPAS1, UTP20, MRPS12, PAK1IP1, WWC1, ASIC1, CBX6, POLR1A, ISYNA1, FKBP4, NSMF, ZNF385A, CMSS1, LTV1, RXYLT1, MMACHC, DNPH1, TMEM161A, CHD1, SPTBN2, SLC6A8, DHX34, ANAPC1, POLG2, SNX32, POFUT1, PODXL2, MECR, TRAP1, TTLL12, TRPM2, TCFL5, PMPCA, RGS19, POMT2, AASDH, WDR35, UTP18, THEM4, ANKRD13B, TWNK, TIMM13, F12, RUVBL1, AMOT, QTRT2, PRMT5, P2RX5, EXOSC5, SLC35D4, SNRPD1, FXN, LYSMD2, EGFL7, WDR12, SH3BP1, ZNF121, FOXRED2, LDLRAD3, KAT2A, EEF2KMT, PRMT3, B4GALNT4, TMEM52, SMYD5, HMBS, BCCIP, POLR1G, IL27RA, EIF4G3, LRFN1, TGIF2, SNN, TUBGCP4, FNDC10, TRMT2A, URB1, FSD1, ADM5, METTL2B, SUV39H2, RPP25L, PGAP2, RNF166, PRRT3, EPB41L1, NOP14, FAM174C, NLE1, XPO5, POLR1E, ZFP1, THAP4, FUZ, SIRAL2, PA2G4, CAPN15, PACRGL, ABCF2, POLR3G, NKRF, DDX54, GEMIN4, FAM117A, MRPL36, PPARGC1B, ESPNL, NCR3LG1, DHX37, QSOX2, SH3TC1, SARDH, CCT2, EFNA3, SLC66A1, NOL11, AFMID, ASMTL

Column: ganc-08-752-s001.xlsx-Table_3_MNP300_panel-Unnamed_1
Caption: target genes MCT, NCL, and NOP2. RT-qPCR analysis was performed with gene specific primers (**Table S1**)
Genes (350): GPX3, BNIP1, COQ10A, CCNB1, FIRRM, ALG6, MRPS9, LMNB1, DNA2, ABCA7, ZNF420, KNSTRN, PDIK1L, AKAP7, EPB41L5, LIG1, RPS6KL1, RNASET2, FZD5, ZNF620, NUP205, CGAS, TMEM218, NRGN, LRRC20, ZNF658, PCNA, GLRB, TYMS, MRPL16, CDC45, KIF24, VRK1, ABAT, SH3BGRL2, H2AC25, ZWINT, FAM241B, CWF19L1, TMEM106B, RETREG1, MTX2, CCNB2, BRD7, RRM2, HES6, WDR53, DEPDC1B, PARD6A, TRMT10A, SCML2, KIF15, PARP2, PPP1R9A, EXO1, HOXA7, TMEM160, MTBP, PEX1, CIAO2A, CNIH2, CREG1, SCCPDH, C9orf72, SLC18B1, LSM5, DLL3, DLX3, CNOT10, DDIAS, RAET1G, SPMIP4, NPL, MSH2, WNK3, IPO9, DSCC1, TMEM143, PIANP, CCDC77, PPT1, TROAP, LRRC45, KHK, WWOX, DNAJC24, HSPA4L, TPD52, STRBP, GKAP1, CIP2A, ORC4, GTF2A2, ERG28, SLC39A8, RPA2, RAB3IP, NEFH, FANCA, SLC25A40, RAVER2, PLS1, DMTN, HPRT1, DCLRE1A, PRUNE1, EIF5A2, CYRIB, RFC5, TAF3, GGH, EPHX4, ZC4H2, BRME1, ATAD3C, AQP3, TBC1D31, EIF1AY, CAPS2, LAGE3, CSRNP3, SERGEF, OSGEPL1, CCNA2, STOX1, ENPP4, GCH1, AGL, EZH2, CCNE2, PLK1, TCEAL7, MAST1, GDE1, DHFR, SOX8, ASF1B, PIF1, NCAPD3, CERS6, PLEKHH1, ZNF284, SFMBT1, RAMP2, KIF18B, MTARC1, DIS3L2, AURKB, INCENP, CISD2, BLM, ZNF853, ATAD5, POLQ, CAMK2B, SLC43A3, GINS1, MISO1, ING3, ORC2, CDC6, MTPAP, PDCD7, RFC2, LMBR1, MAP7D2, TAF5, INTS8, TTC13, ARHGEF37, NUDT15, ARL9, C5orf63, CDKN3, PPM1J, ERO1B, IZUMO4, TACSTD2, CDKN2A, BUD13, HELLS, RNF135, OIP5, HES1, GPATCH11, POLB, NT5DC1, INTS7, ZNF180, CFAP410, MCM9, CCDC74B, EFCAB7, SLF1, ATRIP, E2F1, RIDA, MOCS2, UBE2T, CDK1, RFWD3, KIF21A, FAM227A, SDHAF4, L3MBTL1, SLC49A4, LEF1, CHIC1, ATG4C, CDAN1, NSL1, ASNSD1, RBBP8, MANEA, ITGB1BP2, RNASEH2A, AGBL5, HAUS5, TMX1, CEP76, CEP295, COQ7, CDC7, BCL2L11, USP30, RECQL4, MED26, H2AX, TMC7, C18orf32, CEP162, SLC37A4, MPHOSPH9, CACNA2D2, B3GNT5, PAXX, WRAP53, FANCL, GPLD1, GDAP1, METTL14, CPOX, PIGX, USB1, NPHP1, FEN1, BTG3, ARHGAP44, FAM162B, TXNDC16, MREG, FAM171B, GOLM1, CXCL16, CYP11A1, CEP97, ZUP1, NEB, MMP15, YEATS4, CLSPN, FAIM, GLYATL1, CYFIP2, PIGZ, FAM133B, HOMER2, RALGPS1, PDXP, LRBA, GINS2, TCTN3, INPP5E, NKX6-1, PSMD6, MPND, LRRN4CL, TLCD5, EXOC6, ZNF77, GDPD1, TLCD3B, B4GALT6, STRIP2, BPHL, CENPW, RDH14, CDT1, MINPP1, TTC32, DNAJC19, CPNE3, HIBCH, STIMATE, NEIL3, ORC5, CHUK, OCRL, MYBL2, DEPDC1, KLF2, BOLA3, FAM174B, SIRAL1, RNF208, BRI3BP, FANCD2, MAMSTR, DONSON, DNAJA4, GMNN, NUP155, TMEM217, CFAP46, ARHGAP19, CEP250, MNS1, VPS33A, MAD2L1, RALGAPA2, PARD6G, NUP210, CCP110, FAAH, AREG, FBXO21, SCRN3, CCSAP, B4GAT1, FAM149A, GDF1, CABLES2, TMEM182, CHRNA5, TICRR, PRXL2A, BCL2L12, UBXN11, PIGF, MORN1, PCYOX1L, HNRNPA1L2, NUP58, LLPH, CLYBL, CHAF1B, ADCK2, SPAG1, CDCA2, RAB24

Column: ganc-08-752.nxml--Unnamed_1
Caption: to liquid chromatography- tandem MS analysis and associated proteins identified. As shown in Table **1**  proteins interacting with ET-MYC (identified by proteomic analysis)Protein NameTRRAPKAT5 (Tip60)EP400RUVB1RUVB2ACL6ADMAP1BRD8ING3MEAF6MRGBPYEATS4EPC1EPC2MYCMAXMGARIR1F5H6E2K7EM13K2C1VPS72HUWE1E7EPN9F8VZN8MERLB5ME97J3QSA9HS90AJAZF1PSD11PAWR
Genes (18): VPS72, DMAP1, TRRAP, PAWR, BRD8, ING3, MEAF6, MGA, MRGBP, EP400, EPC1, MYC, HUWE1, RRM1, JAZF1, EPC2, MAX, YEATS4
